Gene lists read by software from the paper's tables and supplementary files (Rummagene). Names were converted to human gene symbols, whatever the organism studied; row order is not kept.

Genes (10): CEACAM6, CCDC71L, A2ML1, DAPK1, DEPP1, ARL14, CPM, CD55, CEACAM5, CAPN14
Column: LSA-2019-00425_TableS1.xlsx-S1-Supplementary_Table_S1_related_to_Figure_3_CIMS

Genes (10): IL13RA2, IL1B, SACK1A, HBEGF, IL1A, DKK1, ADGRF4, IL1RN, FYB1, FOXQ1
Column: LSA-2019-00425_TableS1.xlsx-S1-Unnamed_1

Genes (9): NRP1, MMP28, PKIB, MMP1, PNLIPRP3, PAQR5, NT5E, MMP10, PLAU
Column: LSA-2019-00425_TableS1.xlsx-S1-Unnamed_2

Genes (10): SLAMF7, PRDM1, RHOF, RAP1A, SERPINB2, SCEL, RAB11FIP1, SERPINB3, SERPINB1, SPRR1A
Column: LSA-2019-00425_TableS1.xlsx-S1-Unnamed_3

Paper: PMC6653778
